Paper: PMC12678972
Source: Rummagene, which extracts columns of genes from supplementary tables. Genes are given as human symbols even where the study used another organism, and not in the table's order.

Column: wjco-16-11-112514.nxml-Table_1-Gene_name
Genes (6): PDCD1LG2 GAPDH MAP2K6 STAT3 CD274 STAT1
